Paper: PMC12392621
Gene lists read by software from the paper's tables and supplementary files (Rummagene). Names were converted to human gene symbols, whatever the organism studied; row order is not kept.

Column: 12964_2025_2405_MOESM1_ESM.xlsx-SC53-ligand
Genes (6): MDK CDH1 GRN F11R NCAM1 JAM3

Column: 12964_2025_2405_MOESM1_ESM.xlsx-SC53-receptor
Genes (7): NCAM1 NUCLEOLIN CDH1 F11R LRP1 JAM3 SORT1

Column: 12964_2025_2405_MOESM1_ESM.xlsx-CC-ligand
Genes (9): TNFSF12 COL6A2 FGF19 DSC2 COL9A3 MDK COL6A1 CD99 GAS6

Column: 12964_2025_2405_MOESM1_ESM.xlsx-CC-receptor
Genes (8): AXL CD44 FGFR1 TNFRSF12A CD99 SDC1 SDC4 DSG2

Column: 12964_2025_2405_MOESM1_ESM.xlsx-HER2-pathway_name
Genes (7): THBS1 AGRN SPP1 CHDH F11R PROS1 FN1

Column: 12964_2025_2405_MOESM2_ESM.xlsx-hct116_epi_markers-Gene
Genes (839): CCNY TRPM2 C1QL1 NRTN CDH1 MISP PSMC2 DHRS3 DPYSL2 ACTR3 C19orf33 NOTUM PSAT1 PPP3CA SMPD4 CCDC88A TGM2 MBP S100A10 VTI1A UCK2 EEF1D SDCCAG8 HMGA1 EXTL3 JUP NTSR1 CD9 CTSA DNAJC8 LYAR PRDX2 PKP3 TPD52L1 ABHD10 RBM47 PKIB METRNL TCEAL9 AFDN TRAPPC4 ISG20 AHNAK2 NDUFA9 CCNI CHMP2B RAB31 ADM TUBB4B CHPT1 RASSF8 SF3B1 ARHGAP18 DRAM1 IFITM2 MORC4 PSMA4 DENND5B TMSB4X FDFT1 B2M CRB3 PTP4A1 TMEM59L HSD17B11 PRDX6 ATP1B3 PRAF2 FBXO45 CMSS1 PNRC1 PTTG1IP WWTR1 TNNT1 SLC2A1 RPL38 TRNP1 VAMP2 RPL37 EEF1A2 ARC ERCC1 MGST1 TMEM125 COMTD1 MT-ND2 NFIA ZFPM1 CCNG1 CAMK1 EXOSC9 NDUFB8 ARL6IP1 PSMD13 WDR1 NDUFA11 ACOT7 AAAS RAC3 PLEKHO1 CHCHD7 FHL1 YRDC PCMT1 SREBF2 PSMC3 GDA TNFRSF21 STMN3 CLDN7 RPL39 RTN3 ZNF146 CLUH TOMM7 NDUFA3 MYL9 SYPL1 JAG2 CDA CXCL16 FABP5 STK11 HNRNPA1L2 TOMM5 ALDH2 RPS29 RO60 ENO2 SLC7A5 NPC2 MEAF6 NUCB2 MSRB3 HEXB ACACA CD44 ABCA7 DSC2 GNAI2 NT5E XPO6 RGCC LIMK2 PTGR1 EGFL7 TYMS PHPT1 SLC16A3 YBX3 CIRBP QSOX1 KDF1 TUBA1A CHD7 MEF2C MT-ND3 PRR5 PSAP KRTCAP3 ATP5MC2 ATP5ME USP11 UBXN4 AKT1 PPFIBP1 FJX1 MT1E RRP15 COL13A1 STK24 TMEM200A LMNA MID1 PRRG4 SQSTM1 FXR1 PSMB10 TMED3 CAV1 MT-ND6 VKORC1 KMT2B MT-ND1 IFNGR2 TJP2 TSPAN3 FERMT2 SACK1H CAV2 RABL6 PIN1 NAT10 IL18 TOP2A SSR2 ADH5 BICDL2 PPHLN1 NOL6 INAFM1 SMARCA1 ACADVL PVR SYF2 NECTIN3 AP1M2 CCZ1 DMAP1 HDAC1 NMT1 CNN3 CLIC3 PRSS22 KRT18 PIR CAVIN1 SUN3 MTIF2 WDR82 EPN3 TUBG1 FGFBP1 ATP5F1A CRTAP TARS1 PNP MARVELD3 BEX3 NFKBIA EPHX1 ASF1A SLC25A23 RAB18 NEBL H2AZ2 KLK6 GCHFR C15orf61 SQLE CEBPZ CYB561 SAPCD2 PALM3 EIF5AL1 PXMP2 HAS3 CALM3 MDH1 KISS1R TECR MIF EREG WSB2 KRTCAP2 TAGLN2 MAFK ECE2 APOBEC3C CYB5A TESC ICA1 NAA50 TBCB PCLAF MAPK13 COPS6 FBXO2 TAX1BP3 SFXN4 ARPC5L LAPTM4A WNT16 ERBB3 PIMREG GIT1 LDHA FOXK1 LDHB UCHL3 GSN EVA1B PRSS8 PTTG1 SLC16A14 RNF5 PRDX1 HSPH1 HACD3 BRMS1 UBC TRAPPC1 BOLA3 ARL4C TFRC IGFBP6 S100A3 CTNNB1 DCTN2 C1orf198 COX16 FOXD1 PSMB1 DNAJC19 CDH3 CCT4 SLC25A19 SLC25A3 TERF2IP SBDS FBRSL1 RGS16 CKLF TUBB6 PPME1 PSMD9 MED21 USP7 DRAP1 RPL36 GATAD2A CRIP1 MYO6 URI1 KIF5B BUB3 ATP8B1 DDX21 TASP1 GAPDH UBE2E1 GNL1 CNTNAP3B P4HB PPP1R14B TIMM13 KRT7 SMIM13 ETHE1 SLIRP NCS1 CYB5B SERPINB6 OCLN HSPA1B CACTIN ESRP1 MYC MRPS15 PCBP4 HOMER3 UQCRC1 TGFB1I1 ELOVL6 RABAC1 GSDMD NSFL1C F11R CYB5R3 MYBL2 LYRM1 SPAG7 RAB12 MYO10 IFT25 UBALD1 LGALS1 ZNF428 RRS1 ERVMER34-1 ELF1 S100A4 PSME2 EIF3E FASN HMG20B IFI6 ITM2B HOXB8 SERPINH1 PRC1 URB1 CST6 THRAP3 SLC68A1 GCFC2 LIMD2 LARP6 WDR54 CTNND1 TPST1 HOOK2 CPE ARPC5 EID1 UCP2 RAB17 IAH1 ECH1 CYB561D2 MXD4 KSR2 OAT HBE1 FERMT1 STMN1 TUBB2A ANKRD29 GOLT1A GRN ISYNA1 SH3YL1 RDH13 POLR1G POLR3G METTL8 GALNT14 DUSP5 SYNE4 CFAP92 H4C3 ILF2 KPNA2 CCDC88C GSTP1 EFHD2 HLA-B CDC27 BMERB1 BSG TMEM109 KRT19 MAP1B COA4 DESI1 CLDN4 MAP1LC3B HMGCS1 CD81 TCOF1 SCN1B XRN2 CD99 RPL17 PGK1 TKT ZNF580 ERO1A SNX10 DCBLD2 UBE2H HLA-A NUF2 PKP2 SSH1 PPIF SPATS2L NDUFC2 UPP1 TMEM158 PRDX3 TMA7 GATA2 HP1BP3 FHIT MAP4K4 ARF5 CCT8 ASRGL1 ELFN2 RPL37A ATP2A2 SEC23A MCRIP2 HERPUD1 C1orf210 AREG NDUFAF2 ST14 SORD ATP6AP2 PSIP1 PSMC1 IMMT PRKAR1A CENPA PPARG ZFP36 SPCS2 RPIA ANXA3 ESRRA HADHA COPB2 TMEM54 IDH3G FKBP3 CRIP2 ADGRF1 NR2F1 VCP HIVEP3 TMSB15A PTOV1 CARNMT1 PHF1 DPH2 MAP7 RBIS VIM PDZD11 BSPRY NUCKS1 RPS28 TTC1 C6orf132 HSBP1L1 SPINT1 COL9A3 EIF4A2 CA2 SH3KBP1 PMP22 CASK CDS1 EBPL TNIK PLK2 HBG2 SCRIB SLC9B2 UFM1 PKM EI24 TMC5 GALK1 PDLIM5 ACSL5 PPRC1 VSNL1 ATXN10 ATP5F1B GTSE1 CALM2 TK1 CAPZA2 MAGEB2 TIMP1 CENPF RBBP4 ZBTB20 DMKN CDC42BPA PHGDH GPRC5A HDDC2 AIP SRPK2 RNF141 RTL8C DLK2 PPP4R2 DVL1 FLOT1 HPCAL1 ZC3H8 NUDT3 CMTM4 UTP23 MVK PSMA1 DKK1 MTUS1 HYPK PDLIM7 KLK10 LMTK3 MAL2 AP1S2 ZDHHC6 HSP90AB1 ALDH1A3 SLC20A2 GALNT18 PAWR ILK MBD2 TINAGL1 TRIM47 GJB2 XRCC5 PSMC4 SDCBP MCM7 PTPMT1 SOX9 ODC1 PDLIM3 TSPAN4 ARL4D ANXA2 EMP3 MGLL ESPN RPS4Y1 ATXN7L3 CAPZA1 CAP1 LTBP3 BDNF INSIG1 MIMS1 MDFI ATP13A3 ZNF385A HSD17B7 ADCY3 SH3BGRL3 MAGED2 ITM2C PDCL3 DEPDC1 NES VCAN MYL6 SPINT2 CUTA HAT1 DCAF7 STK39 TGOLN2 CAVIN3 TTLL12 CDV3 SCNN1A GNAI3 SIGIRR FAM241A ISCU KLK7 XRCC4 PDLIM2 RHOD RRAGA PSME1 TUBB KLC1 S100A14 IKBIP B4GALT2 LIMA1 PLA2G12A HM13 COL6A1 ANGPT2 CEBPD CALU VEGFB SH3GLB1 LRATD2 MSX1 KLF16 CALCOCO2 IDI1 TMEM141 EPHA1 SERPINE2 ABCC2 BAD FAM89B SAE1 MMAB IGF2BP3 MXI1 EIF4A1 NIBAN2 CDK2AP2 SCD GPATCH4 MLF2 DHCR24 ANXA6 TLCD1 CCNB1 ITGB5 PKN1 ARL3 CBX1 DCTN3 FSD1 EIF1AY SHC1 DDX1 CCT5 MVD DUSP2 FXYD3 CPNE1 SPC25 CARHSP1 ETV1 SDF2L1 LRRC42 CD63 FOXC1 SIPA1 SLC25A33 ZFYVE21 SKP1 PAM PSMB9 PSMD11 ACTR10 ATN1 RECQL4 CDC20 SELENOM MDK RILPL2 CSNK2B LARP1 DYNC1H1 GPR161 KLHDC8B LGALS3BP DSG2 NFKBIB PAM16 ADAP1 TPX2 AURKA RAC1 GJB3 ANXA5 LYPD6B RAB25 GGH FAM50A MEST LACTB2 ZEB1 RPS27 DNAAF3 RCC2 TPM3 MRPL36 AFG3L2 MEX3D DHPS CSRP2 BLVRA FKBP1A PBK MAD2L2 XRCC6 EPCAM LINGO1 CD59 ZBED2 ZNF584 EXOSC8 PSMD2 DUSP6 CCT7 GAS6 UROD USF2 NBEAL1 ZFAND6 PSMA2 RBBP7 RHOC CDKN3 CD58 HSP90AA1 HADHB TRIM28 HAGH TNFRSF18 LIX1L G3BP1 HLTF RHOQ ARL2 ADGRL1 BTBD6 MPRIP MCUB PHLDB2 ST13 KLK8 DHX37 AKR7A2 CTSB NUSAP1 CLU TWF2 FAM114A1 C11orf24 DDAH2 PLEKHM2 PNKD NQO1 SDHAF1 PSMD6 APLP1 RRM2 PDE6D NRBP1 UQCRC2 IQANK1 SLC27A4 NRGN OSBPL8 CNIH4 LAD1 NME2 LLGL2 HCFC1R1 TM2D2 G6PD JUND CLIC4 MSN NR2F2 BMP4 UQCRHL PLRG1 CCNB2 YWHAQ GAL ATOX1 NOP16 PM20D2 PGAM5 AXL RRAS COX17 CCT3

Column: 12964_2025_2405_MOESM2_ESM.xlsx-hct116_pEMT_markers-Gene
Genes (797): LRRC59 PRELID1 H2AZ1 MALSU1 TACC3 RRP1B RAD1 SOX4 NUDC NASP UMPS CLIC3 HSPA1B PTTG1 DEF8 ABCC3 KIF22 ZNRD2 DRAP1 PSMD7 EIF4EBP1 RRS1 TAF5 H2BC5 RPL6 IFITM3 UBTF NRGN TK1 EXOSC8 RNASEH2A ELAVL1 RFC3 SLC3A2 H2AX NXT1 EED FBXO2 MRPS2 MRPL21 DUT PCMT1 WDR43 PSIP1 ATAD2 SGO2 RAD51AP1 SPDL1 RBX1 RHNO1 NUF2 MCM7 LYAR RSBN1L SURF2 KIF5B ACP1 BUB3 SLC25A19 PPIH PRR11 LSM2 PIMREG SMC2 H1-10 MT-CO2 CDCA2 RFC2 CDC42EP1 TRIB1 DEPDC1 STAU1 CENPW BUB1 SRSF3 DAZAP1 CALM2 NR2C2AP RWDD1 MT-CYB MRPL20 EIF2S1 JPT1 NOP56 PBK ASPM TYMS NOLC1 CENPK NDUFB10 EEF1A1 DYNLL2 ANKRD11 POLR2J TAF9 EZH2 POP5 COQ2 TIMM10 SLC25A6 ALYREF SRSF7 MCM10 SNRPD1 CDCA4 TMPO H1-4 UTP18 NCAPH2 NDUFAF2 MRPS12 DYNLL1 GNB1 PRRC2C ACTB ITGAE RAB37 CALM1 TRA2B AHSA1 CCDC86 CHMP1A UBE2D2 SGO1 MYBL2 YWHAH POLR3G PAXX PYCR1 RFC4 CEP55 COA4 CENPU DUS1L NSD2 SRSF4 BBS7 KIF23 EIF4G2 ELF3 GADD45GIP1 GPATCH4 E2F4 DCTPP1 DKC1 SLC25A3 UBE2C RPUSD1 TUBA1C RPS27L HNRNPF MRPS16 MRPL11 NDC80 TCP1 PINX1 RPL3 POLE3 RNASEH1 PKM PSMD12 LSM1 TMEM106C USP1 EIF3J TGS1 ATAD5 ATP6V0B VRK1 MXD3 PHF5A SRSF10 SH3BGRL3 EXOSC4 UBE2S TCEA1 SIGMAR1 NCAPH GOT1 MTDH TPX2 HRAS RAD23B FAM174C SIVA1 TROAP SLBP THOC6 FUBP1 RPS3 FABP5 PSRC1 TIMM22 OBI1 BRI3BP COMMD4 PTP4A2 NIF3L1 E2F8 NACA CKLF PCLAF CHRAC1 HSPA8 RER1 NAA10 EMC8 SRSF2 HELLS AURKA RAB5C CKS2 MCMBP CKAP2L CCDC34 CASP8AP2 CSE1L MRPL23 MAGEA3 TIMCC RAN SKA2 RBM17 CFAP20 MED10 HJURP SNRPB PGP C11orf24 GTSE1 NIPA2 RPS19BP1 HMMR CDC20 PCBP1 SLC25A33 UBL4A GINS2 FANCG MTHFD2 LSM8 DBF4 POLD2 CMSS1 ING2 PFDN2 BUB1B SSBP1 MT-CO3 SPC25 UQCRB SLIRP C9orf40 RPS27A ELOC TIMM13 UBAC1 HMGB2 GDF15 DNMT1 RPS3A CLIC1 ARHGEF39 COPS3 MRPS34 CKAP4 STOML2 RPA2 SLC2A4RG MRPL54 EIF3E RNF126 DIAPH3 CENPA GPT2 EXOSC3 CMTM7 YPEL5 MEA1 PPM1G SAPCD2 MND1 MT-ND4 FOXM1 ARPC5L ELP5 DYNC1LI1 ITGB1BP1 UBE2I TOP2A TNFRSF12A CLSPN LSM7 CDKN3 TMEM203 JTB MIS18BP1 RBBP8 EBNA1BP2 RPS18 IMPDH2 MTFR2 TTF2 CDCA3 THAP4 SRRM1 DESI1 DTYMK RACK1 NAA50 UHRF1 MRPL37 SACK1D HAUS2 CDCA8 YARS1 LYPLA1 IL18 CDK4 BTG3 MRPL52 UBE2T HSPH1 ISOC1 SLC7A5 ISY1 SHCBP1 MT1E SNU13 SNRPG SPATA33 ESCO2 CENPF GFER SDF2L1 ANP32E COX17 EIF2S2 LRR1 MRPS7 ZFAND2A RDX HNRNPH3 ARHGDIA ANLN RPL10A E2F1 AHNAK2 CIAO2A RAD23A CLTB TMA7 H2AC20 RPS6 TRIR HNRNPR EEF2 CEBPG DENR BRD7 TSC22D1 THRAP3 DDX39A SLC19A1 HIRIP3 MRFAP1 RAD21 GCLM SMIM15 ERRFI1 HNRNPA0 MKI67 EIF5A EIF3H POLR1G NDUFV2 RAD51C RBM8A SERPINB1 NUP62 RPA1 DDX18 CYC1 HNRNPDL SKA1 MRPS18C SPAG5 SGTA HBE1 H1-2 PUS1 NOP16 SASS6 CD320 BOP1 RRP1 SRSF11 MRPL58 TUBA1B EMG1 EXOSC9 CHLSN SKA3 HNRNPD DOHH CENPM TOR3A BUD31 PRIM1 ALDOC ZDHHC6 ATG101 PTGES2 AURKB RPL11 SYNCRIP SMIM13 FEN1 FUS COA1 SAE1 TUBB ARL6IP1 MT-ND5 PSMC3IP PSMG1 PSMG3 HAUS6 TMEM126B PRPF38A CCNB1 SET TCF19 PDCD5 NSMCE4A AUNIP S100A4 CHCHD2 TSPAN4 BNIP3L PSAT1 POLR2I RPL7 H4C3 GINS1 NTMT1 TIMM44 COPS8 THOP1 MCM2 RNF26 ADRM1 HLA-A HMGN2 MIB2 ALG3 CMC2 ABCE1 JMJD6 C17orf58 PAPOLA GPSM2 GLRX PLK1 DPM2 KLHL23 DEK CDKN2D DDX21 MAD2L1 NCAPD3 SNF8 CCNB2 RFC1 TSFM ADISSP SNRNP40 BRIX1 UBALD2 ZNF706 TMEM160 EIF5AL1 SMC4 ENOPH1 TOMM22 FAM204A MT2A RPL26 GGCT COX5A EEF1E1 NDUFAF8 UQCC3 CACYBP RRM2 PHF19 VPS28 SNRPE NIFK TCOF1 NUP50 PUSL1 UNG TCHP LMNB1 RPL5 CDT1 NUBP2 ILKAP PCNA MT-CO1 SFPQ BRCA1 RAD54L TUBG1 HSPE1 KIF20B CCNQ PCBD1 KRT19 RANBP1 PKMYT1 NAA20 CENPE CCNI MRPL13 ZC3H15 STX10 FOSL1 RPL4 SSNA1 RTN4 YY1 CKS1B DNAJA1 ERH PTGES3 TIAL1 PRC1 KRT10 MAGOHB GRWD1 COPS5 MRPL51 RPA3 TLCD3A CNBP HDGF FXYD3 SMCO4 DPY30 RPIA WDR5 PPP1R14B POLR3K PDAP1 TMEM14B MRPS15 DNAJB1 WDR76 ALG5 KIF4A ASF1B POLR1F RPS11 UBA5 MRPL12 EMC7 RPL7A CBX3 MIS18A COPRS ATF4 DDX46 KNSTRN SNRPA SLC39A3 PPIF PHB1 METTL21A UBE2M SNRPF POC1A SNCG LSM3 NUCLEOLIN YRDC CENPQ GMNN MRPL41 SRRM2 LSM5 DTL MRPL14 NUSAP1 BIRC5 AURKAIP1 C1orf35 NELFE BLM BAZ1B CLPTM1L HNRNPAB GCSH SUB1 DNAJC9 SNRNP25 ICMT NUDT1 WDHD1 HP1BP3 TRIM15 RACGAP1 BRMS1 KPNA2 NEK2 CCDC59 DHFR PYURF DSCC1 CLPP NDUFAF4 CDV3 LSM12 RPS4X EIF5B EIF4B LSM4 C1orf174 HMGB1 CCM2 KMT5A ZWINT GAL MRPL34 SF3B4 KIF2C SFXN1 ITGB3BP DYNLT1 URI1 GTF2A2 TOMM40 STMN1 MRPL57 GEMIN6 CCNA2 PRPF40A SERBP1 IMPA2 LSM6 RFC5 ORC6 ANAPC11 STRAP CIP2A PA2G4 DYNC2I2 CYCS H2AZ2 NCAPG POP7 NMU ARHGAP11A UBE2V2 POLR2F HMGB3 PNRC1 S100A6 EIF5 MAGOH ANP32B TFAM PSMA7 VPS29 FANCA CDCA5 CDCA7 TMEM237 TXNDC12 METTL5 UBE2D3 EIF3F TUBB4B EIF3L LGALS1 KDM5B TPRKB GLRX5 HSPA9 CHEK1 TM7SF2 ARF1 SMC3 MELK EIF4A3 TEX30 SRM EIF1AX CTCF SUPT16H PSMA5 BCL7C MCM3 CENPN CKAP2 ADIRF UFD1 DLGAP5 CHAF1A IFRD2 COTL1 TFDP1 RPS15A KPNB1 OAZ1 GRK6 CDC26 TRIP13 DNAJC2 DEPDC1B GAPDH MRTO4 STK24 NQO2 MRPL55 MRPS23 RAB8A CBX1 GAR1 CENPV CNIH4 HES6 CCNE1 RRP7A STIP1 ZMYND19 SUZ12 PAK1IP1 MRPL18 GTF3C5 ATAD3B MT-ATP6 RPL34 SAT1 TPD52L2 RHEB RNPS1 BCL2L12 MRPL17 WDR74 LTA4H CEP20 UBA2 SSRP1 NR2F6 SAC3D1 RPL10 TUBA1A BARD1 KIFC1 CDC34 IMP4 MAZ SLC30A5 LEMD1 CCT6A CDC6 CTNNAL1 SLC35B1 TMEM70 MRPL9 RPL13A MXD4 U2SURP FBXO5 SKP2 KNL1 MRPS26 PSME3 CHORDC1 MAD2L2 AZIN1 EIF4A2 CDK1 ODC1 CHCHD3 H3-3B MRM2 HAX1 MGME1 CTDNEP1 TXNL4A MRPL36 BOLA3 NUCKS1 RAD51

Column: 12964_2025_2405_MOESM2_ESM.xlsx-hct116_mes_markers-Gene
Genes (852): PHF1 AKT1 APOBEC3C NR2F2 HMG20B IFNGR2 ARHGAP18 IFI6 CDC42BPA HPCAL1 FAM241A NPC2 ZNF704 MISP COMTD1 ITGB5 TCOF1 AREG GRN CAP1 KIF5B ELFN2 SPCS2 SEC23A MSMO1 ANXA3 FXR1 TRNP1 MOB4 TOMM7 ASF1B UROD JUP CDK2AP2 ELF3 CDC27 ZDHHC6 PSRC1 ACTN1 IFT22 PPP6C KLK10 PM20D2 ILK SRSF4 MSN NRTN CHCHD7 CTSA DDAH2 CD44 CENPN NECTIN3 PAM16 UCP2 DNAJB6 SIGIRR DHCR24 RNF26 SERPINE2 KIAA1671 HOXB8 PLK1 PSME1 KLF16 NES ETHE1 MBD2 UBE2H RGS16 DSG2 KLK7 HNRNPM TAF6 CCT8 FOSB GJB3 HOXB9 RPS4Y1 PRDX3 PSMD6 ESRRA BSPRY ATN1 CENPA CAMK1 DHRS3 DNAAF3 NRBP1 IKBIP NEBL EXOSC9 ADCY3 ZC3H8 LGALS3BP ATP13A3 PLRG1 AURKB SDCBP SNX10 ITPKA ZFPM1 CLUH ATP1B3 POGLUT3 SH3KBP1 KRT18 TMEM106C ERO1A PRDX1 COL6A1 TESC NSFL1C S100A10 CKLF H4C3 CXCL16 ACTR3 ARL4D IL18 SACK1H CSNK2B SLC68A1 VAMP3 CAVIN3 TMSB4X CALM3 ZNF385A PHF19 CD63 ZNF580 CD81 SH3BGRL3 MCM7 DNAJC19 KIF23 ADAM9 UQCRC2 CALM2 HSPA9 ARL3 ADSL SHC1 FAM162A MAD2L2 AP1M2 SHCBP1 S100A14 RHBDD2 SYPL1 PSMD12 POLR1G LLGL2 RCC2 DHPS MAD2L1 DLK2 HMGB2 SPC25 MT-ND3 NUSAP1 CNN3 SNX17 CCT4 EVA1B RAD21 CA11 RDX MPRIP TMEM59L NCK2 TRIB1 ANXA6 CNIH4 GALK1 NUCKS1 LMNA RNH1 NQO1 ATP5ME RO60 ANGPT2 HAS3 ANKRD29 ATP5F1A RNF141 S100A3 METRNL RAB25 TMSB15A TUBB2A PPP1CC MYL9 ADGRL1 PKP3 VCAN LIMK2 B2M FDFT1 DHX37 DSC2 ETV1 BICDL2 TINAGL1 ATP2A2 RINL FHL1 MLF2 FAM50A AFDN GOT1 AURKA COMMD7 TKT HSD17B11 GNL1 RTL8C PMP22 USP7 PSMA4 LARP6 PSMB10 RAB18 CNTNAP3B TMPO XRCC4 MT-CO3 CEBPD C19orf33 DUSP6 PTTG1IP NRGN SREBF2 EXOSC8 DNAJC8 CDS1 CKAP2 OSBPL8 NMT1 NDUFC2 RPS27 DUSP2 DNAJA1 TMC5 RAB17 CACTIN COL13A1 RDH13 DCTN3 PDGFC CLIC4 RNF5 PRDX2 PSAT1 PRKAR1A VAMP2 PKP2 FAM89B DKK1 CALU B3GNT3 RPL36 CLDN7 ASPM MPP1 TUBA1B RILPL2 S100A4 CCDC88A ARL4C TNFRSF21 CST6 LTBP3 BUB1 PIR MBP DYNC2I2 ISYNA1 DENND5B DCTN2 CHD7 LMTK3 HAT1 UBALD1 VEGFB KSR2 TPX2 COPS6 LYRM1 HNRNPA1L2 CDH3 MAPK13 RPIA PCLAF TCEAL9 THRAP3 MEST COA4 VCP PSMA1 UCK2 ATF3 NME2 PRSS8 PCBP4 VDAC3 WDR82 LRRC42 TARS1 PXMP2 PSIP1 LIMD2 BSG WDR1 TRAPPC4 MAP1LC3B MAP4K4 LIX1L FASN ATP5MC2 KIF2C ZNF428 PSMC1 ATP5F1B MARVELD1 EEF1D MAGEB2 RAC3 MGST1 CAPZA1 PTPMT1 PPFIBP1 ADAP1 CDCA2 RBM47 CAPZA2 CMTM4 ARF5 CCT3 PDLIM5 MDFI PTGR1 B4GALT2 SCRIB HLTF SQLE TNIK STMN3 PSMC2 RAC1 RAB5IF ARC FJX1 GPX8 CEP70 PNKD PDE6D VAMP8 SPATS2L NEK2 MXI1 ITM2B TFRC EEF1A2 BMP4 INAFM1 PHGDH ANXA5 KISS1R MYO10 HSP90AB1 CFAP92 TERF2IP KRTCAP3 MT-ND2 PIN1 PPME1 LGALS1 MFSD2A CCNB2 COMMD10 SH3YL1 PSMD1 SELENOM DEPDC1 SOX9 PRAF2 DRAP1 KRT7 SNRNP48 DEGS1 UBE2C TMEM160 PIMREG DMAP1 CCDC88C SQSTM1 PPP4R2 MYO6 ENO2 TAGLN2 GAL STK17A TK1 ESPN BIRC5 TPD52L1 ILF2 ARL6IP1 P4HB PSMD9 ST14 ABCC2 MYC KDF1 CTNND1 RPL38 SMC4 DDX39A PICALM PSMB1 FOXD1 HSPH1 CRIP1 CEP55 NFIA NIBAN2 KLC1 RNASEH2A IFITM2 PBK SCD XRCC5 DYNLL1 COPS8 RPS28 SPAG7 NDUFA9 CDK1 SAP30 POLR3G TTC1 DDX21 EIF5AL1 NBEAL1 COPB2 UBALD2 SLIRP ZBED2 XRCC6 PTP4A1 ADRM1 SCNN1A YWHAQ TNFRSF18 MED21 YRDC CYB561D2 EIF1AY SH3GLB1 TOMM5 FOXK1 CTSV RHOB SLC9B2 KRTCAP2 PPHLN1 CYB5A PTBP3 COL9A3 F11R ADH5 MVD COX16 GPR161 NDUFB8 LIMA1 FSD1 TPM3 STK39 CIRBP RRAS BLOC1S1 PLEKHO1 CLU HMGA1 ECH1 UQCRHL BAD TSPAN3 MGLL HSBP1L1 TGFB1I1 ASF1A PRSS22 IDI1 IDH2 SLC20A2 RPL37 RBIS UBE2E1 TAX1BP3 CDC20 ELF1 MTUS1 ACADVL IRF2BP2 TSPAN4 MEAF6 EXTL3 PLA2G12A CCNI RPS29 TUBB6 NANS EPAS1 MZT1 SAE1 TOP2A HSP90AA1 BUB3 RAB12 MSRB3 UBE2E3 PSMB9 TXNRD2 TMEM141 PDLIM7 AIP HERPUD1 USP14 CYB5R3 PDLIM2 PSMD13 CCNY TTLL12 ARL6IP6 CCNB1 PPP2CA ZFYVE21 TJP2 GSTM4 MSX1 HCFC1R1 CENPM GTSE1 C6orf132 UBC GCHFR FHIT TCF7L2 IGF2BP3 STIP1 KLK6 G6PD ARPC5 PLK2 TYMS EREG CHPT1 ITM2C CHMP2B HACD3 PSMD2 AAAS MKI67 SUN3 MAL2 NCAPG KIF4A FLOT1 OAT UBE2S ALDH1A3 SLC16A3 PCMT1 PRDX6 DPYSL2 WSB2 ASRGL1 MID1 BEX3 FERMT1 ADIRF SSH1 PPARG EPCAM CCT7 TM2D2 PDLIM3 IGFBP6 ANXA2 MDK NT5E ASNS ATP6AP2 CRB3 FGFBP1 APOLD1 TMEM109 TUBB4B CEBPZ PSMA2 SIPA1 H2AZ2 GSN STMN1 COX17 URB1 HOMER3 BTBD6 TMEM125 ZEB1 TLCD1 CALCOCO2 GALNT14 ATOX1 PAM FBRSL1 SCN1B SYNE4 WWTR1 TPST1 CSRP2 BLVRA TECR MT-ND1 PRC1 GNAI3 ARL2 ERVMER34-1 MAGED2 GPRC5A GOLT1A CDC25B MORC4 FERMT2 ATXN10 G3BP1 SPINT1 CD59 KIFBP ALDH2 SAMM50 CAV2 PRPS1 PSMD11 FBXO2 CCT5 PSMC4 PKIB SLC7A5 EMP3 FXYD3 VTI1A SRPK2 VSNL1 BDNF PKM MDH1 GGH HMGN2 MT1E ZFR HYPK MEX3D IFT25 LAPTM4A DMKN GATAD2A TIMP1 DCAF7 PTTG1 AP1S2 CYB561 BOK WNT16 PRR5 NDUFA11 MIF TGM2 IDH3G EPN3 EIF4A1 MAP7 LYPD6B NUF2 ZWINT CD99 DUSP5 ELOVL6 MXD3 GATA2 C1orf198 MYL6 ZFP36 TMEM158 HBG2 VIM TWF2 ADGRF1 KIF22 KPNA2 TUBB CAV1 PHPT1 NR2F1 AXL NTSR1 ABHD10 DESI1 RPL17 KLHDC8B CCNA2 YBX3 ICA1 RBBP4 EID1 VKORC1 CCNG1 CAVIN1 RTN3 CBX1 ACSL5 MEF2C CD9 CIP2A IMMT RHOD GJB2 ABCA7 DRAM1 RPA1 SDHAF1 GNAI2 SLC38A2 CTSB UFM1 HSD17B7 HMMR TASP1 CDA SERPINH1 NUCB2 CDKN3 HMGCS1 NOTUM DERL2 HIVEP3 PALM3 ESRP1 CDCA3 ZNF584 DDX19B OCLN SPINT2 LRATD2 PGK1 CENPF CARHSP1 RAB31 LAD1 EBPL ARL2BP JAG2 RHOC NDC80 TRIM47 PTOV1 PSMD14 PSMC3 GAS6 ADM RPL37A CPNE1 ACOT7 IQANK1 TMEM98 RRM2 HLA-A PSME2 GALNT18 SKA2 INSIG1 CCT2 MARVELD3 HMGN5 RGCC TMEM200A CD58 NDUFA3 HP1BP3 PPP1R1C RRAGA SAPCD2 USP11 RPL39 TBCB TGOLN2 MALSU1 HIRIP3 PDZD11 PPP1CA HOOK2 FEN1 CDH1 ACTB ILKAP TUBA1A C1QL1 SSR2 ISG20 MTHFD2 UPP1 HYI TUBG1 SLC2A1 GDA PHACTR2 EPHX1 PHLDB2 C1orf210 HEXB ACACA DYNC1H1 CYSRT1 HSPA1B CCT6A SF3B1 MAP1B AKR7A2 PRRG4 SLC25A23 UQCRC1 CRIP2 RBBP7 ZBTB20 TNNT1 DPH2 CLDN4 NDUFAF2 PDHA1 RHOQ JUND ABRACL CARS1 NUDT3 DYNLT2B KLK8 APLP1 ECE2 MCUB
